Source: Rummagene, which extracts columns of genes from supplementary tables. Genes are given as human symbols even where the study used another organism, and not in the table's order.

Genes (15): ATP5PF BAG6 C6orf47 CLIC1 F10 F5 F7 F8 F9 GPANK1 H1-0 HMX1 MSH5 PRB3 RLN2
Column: oncotarget-06-995-s001.pdf-5-Unnamed_1
Caption: our data showed the expression of MMP-2 and MMP-9 is inhibited in TAB1-inhibited cells (**Supplementary Figures 1A and 1B**)

Paper: PMC4359270
